Paper: PMC7272271
Source: Rummagene, which extracts columns of genes from supplementary tables. Genes are given as human symbols even where the study used another organism, and not in the table's order.

Column: v1.xml-Table_2-Unnamed_0; v1.xml-Table_3-Unnamed_0
Genes (8): C10orf88, CYP24A1, CYP27B1, CYP2R1, DHCR7, GC, NADSYN1, VDR
